Paper: PMC7593523
Gene lists read by software from the paper's tables and supplementary files (Rummagene). Names were converted to human gene symbols, whatever the organism studied; row order is not kept.

Column: mmc2.xlsx-Stable2-Stable2_Gene_names_for_DMRs_predicted_by_HMST-Seq-Analyzer_and_MethylKit_both_in_promoter_region_2kb_around_TSS_for_RRBS_data
Caption: Supplementary data 2
Genes (79): SMARCA5, PLEKHG4, YJU2B, AMN, KLHDC8B, BCR, SIAH3, SYT17, ARL8B, RPE, GATM, PRKCZ, CDKL1, MBP, ATF4, FGFR3, CST6, TNFAIP2, CLCN4, GFI1, ASCL1, KCNG1, TMEM248, RGS8, MALT1, NCKAP5, AFAP1L1, RPL22, TPM2, PLA2G3, SKOR2, CYB5B, WNT3, ARHGEF3, H1-0, TMC6, MPPED1, PDCD7, FOXQ1, LMTK1, PDLIM1, HS3ST6, KCNG2, NSG1, EDNRA, STKLD1, HOXB13, DBX1, HORMAD1, CD19, EID2B, SLC26A9, ZIM3, CTTNBP2, ARL5C, MRAP, OLFM1, AP1M2, CLIC5, GNAS, CATSPERZ, CSMD3, PCYT2, ARHGAP24, CELF5, MAMSTR, MAB21L1, CDK18, RNF144B, ZAP70, MTMR9, SNCG, TMEFF2, ESRRG, VSX2, RSPH14, TBX5, LOXL2, COL11A2
